Paper: PMC13022187 (part 2 of 2)
Source: Rummagene, which extracts columns of genes from supplementary tables. Genes are given as human symbols even where the study used another organism, and not in the table's order.

Column: 42003_2026_9595_MOESM3_ESM.xlsx-Table_S7-Unnamed_1
Genes (2303): ABCC4, ABHD11, ABHD16A, ABHD2, ABI1, ABI2, ABI3BP, ABLIM3, ABR, ACAN, ACOT7, ACOT8, ACSS1, ACTA1, ACTB, ACTG1, ACTMAP, ACTN1, ACTN2, ACTN3, ACTN4, ACTR10, ADAM33, ADAMTS1, ADAMTS14, ADAMTS5, ADAMTSL1, ADAMTSL4, ADAT3, ADCY4, ADD3, AFAP1L1, AFMID, AFP, AGMO, AGPAT3, AGPAT5, AGTRAP, AHNAK, AHNAK2, AIG1, AIMP1, AIMP2, AIRIM, AJUBA, AKAP17A, AKAP8L, AKIP1, AKT2, ALCAM, ALDH3A1, ALDOC, ALG8, ALKBH4, ALOX15B, ALOX5, ALOX5AP, ALPL, ALX1, AMOT, AMOTL2, AMT, AMTN, ANAPC11, ANAPC2, ANGPTL4, ANK1, ANKRD1, ANKRD10, ANKRD11, ANKRD12, ANKRD2, ANKRD28, ANKRD35, ANKRD39, ANKRD46, ANKS1A, ANKS6, ANP32B, ANTXR1, ANXA6, AOC3, AOPEP, AP1B1, AP1M1, AP1S2, AP2B1, AP2M1, AP3M1, AP3M2, APC, APIP, APOD, APOL2, APPBP2, APPL1, APPL2, AQP1, AQP3, AQP9, ARF3, ARF6, ARFIP2, ARHGAP12, ARHGAP22, ARHGAP23, ARHGAP24, ARHGAP29, ARHGAP6, ARHGEF15, ARHGEF28, ARHGEF6, ARID5A, ARID5B, ARIH2, ARL15, ARL16, ARL6IP1, ARL6IP5, ARLN, ARMC12, ARMC7, ARNT2, ARPC3, ARPC5L, ARRB1, ARRDC3, ARV1, ASAP1, ASAP3, ASB10, ASB5, ASMTL, ASPN, ATF1, ATF4, ATF5, ATG12, ATG2A, ATG4B, ATG9A, ATM, ATN1, ATOH8, ATOSB, ATP11B, ATP1B4, ATP23, ATP2B1, ATP2B4, ATP5F1C, ATP5F1D, ATP5F1E, ATP5PF, ATP6AP2, ATP6V0C, ATP6V1A, ATP6V1B2, ATP6V1G1, ATPAF2, ATPSCKMT, ATXN1, ATXN1L, ATXN7L2, ATXN7L3, AXIN2, AZIN1, B4GALT2, BACC1, BACH2, BAG3, BAG4, BAG5, BAHD1, BAIAP2, BANP, BARX1, BATF3, BBS2, BBS4, BCAR3, BCAS2, BCL2L13, BCL2L2, BCL6, BCL9L, BCOR, BDKRB1, BEND7, BET1, BEX2, BHLHE40, BICD2, BIN3, BIRC2, BLCAP, BLOC1S2, BLOC1S5, BLZF1, BMAL1, BMF, BMP5, BNC2, BNIP2, BNIP3, BNIP3L, BOLA1, BOLA2, BOLL, BORCS6, BPHL, BRICD5, BRINP1, BRMS1L, BRPF1, BRWD1, BSCL2, BTBD1, BTBD3, BTNL9, BTRC, BUD31, BYSL, C10orf88, C11orf24, C11orf68, C12orf56, C12orf75, C14orf119, C14orf180, C14orf39, C1D, C1GALT1, C1QTNF1, C1orf174, C1orf216, C1orf35, C1orf50, C1orf56, C21orf91, C22orf23, C22orf39, C2CD2, C2CD4A, C2orf68, C2orf76, C4orf46, C8orf33, C8orf34, C9orf72, CA12, CACFD1, CACNA1A, CACNA1S, CACNB3, CACNG1, CALCOCO2, CALCR, CALD1, CALM2, CAMK2A, CAMK2B, CAMK2G, CAND2, CAPN2, CAPRIN2, CAPS2, CARD10, CARHSP1, CASK, CASP6, CASP7, CASP9, CASQ2, CATSPERD, CAV1, CAV3, CAVIN1, CAVIN3, CAVIN4, CBFA2T2, CBFA2T3, CBFB, CBLB, CBX1, CBY1, CCBE1, CCDC102B, CCDC106, CCDC112, CCDC125, CCDC136, CCDC146, CCDC167, CCDC57, CCDC6, CCDC80, CCDC89, CCDC90B, CCDC91, CCDC92, CCHCR1, CCKAR, CCM2, CCN1, CCNC, CCND3, CCNDBP1, CCNH, CCNK, CCNL2, CCNYL1, CD248, CD36, CD53, CD81, CD82, CDA, CDC23, CDC34, CDC37, CDC42, CDC42EP1, CDC42EP3, CDC42EP4, CDC6, CDCA3, CDH10, CDH13, CDH15, CDH18, CDH24, CDH4, CDIPT, CDK16, CDK17, CDK18, CDK4, CDK5, CDK5RAP2, CDK6, CDKN1A, CDKN2B, CDKN2D, CDON, CDPF1, CDR2, CDR2L, CDV3, CDYL2, CEBPG, CELF2, CEMIP2, CENPP, CENPQ, CENPT, CENPX, CEP170, CEP63, CEP70, CEP76, CEP83, CEP85, CEP85L, CERCAM, CES1, CETN3, CFAP53, CFAP68, CGB5, CGGBP1, CHAF1A, CHCHD1, CHD2, CHERP, CHIC2, CHMP1A, CHODL, CHRD, CHRNA1, CHRND, CHRNG, CHST15, CHST4, CIAO1, CIAO2A, CIB1, CIDEC, CINP, CIRBP, CKM, CKMT2, CKS1B, CLBA1, CLCF1, CLDN11, CLDN12, CLDN5, CLIC1, CLIP1, CLIP4, CLK2, CLK3, CLN6, CLOCK, CLP1, CLPP, CLVS2, CMIP, CMKLR1, CMTM3, CMTM5, CMTM7, CNIH1, CNOT11, CNOT2, CNOT9, CNRIP1, COA5, COG6, COL10A1, COL11A1, COL16A1, COL21A1, COL25A1, COL4A5, COL5A2, COL6A3, COL8A1, COMP, COMT, COQ5, COQ8A, CORIN, COX20, COX6A2, COX7A2, CPED1, CPNE2, CPSF4, CPSF7, CPT1B, CRABP2, CRACR2B, CREB3L2, CREB5, CREBL2, CREM, CRIM1, CRTC1, CRTC2, CRY2, CRYBA2, CRYGS, CSF1, CSF2, CSF3, CSGALNACT2, CSN1S1, CSNK2A1, CSNK2B, CSTF2, CSTF2T, CTBP2, CTCF, CTDSP1, CTHRC1, CTIF, CTNNA3, CTSA, CTSZ, CTTNBP2NL, CUEDC2, CUTC, CWF19L2, CXCL1, CXCL16, CXCL6, CXXC5, CXorf38, CYB5R2, CYB5R3, CYCS, CYP19A1, DACH2, DAZAP2, DCAF11, DCBLD1, DCBLD2, DCN, DCP1A, DCTD, DCTN2, DCTN3, DCTN4, DCTPP1, DCUN1D3, DDA1, DDAH1, DDAH2, DDIT3, DDIT4L, DDX17, DDX6, DEAF1, DECR2, DEF8, DENND1B, DEPDC5, DERA, DERL1, DES, DESI1, DESI2, DHPS, DHTKD1, DIAPH2, DIXDC1, DKK1, DLG1, DLL4, DLX3, DMRTA1, DNAJB11, DNAJB5, DNAJC17, DNAJC22, DNMT3A, DNPEP, DNTTIP1, DOCK10, DOK1, DOK7, DOLK, DPF2, DPH2, DPH3, DPM1, DPRX, DPY30, DPYSL2, DPYSL3, DR1, DRAP1, DRC8, DRG1, DSP, DTNA, DTNB, DTX2, DTX3, DUS1L, DUSP1, DUSP10, DUSP23, DUSP29, DUSP3, DUSP4, DUSP5, DVL3, DYNC2I2, DYNLL1, DYNLL2, DYNLT1, DYNLT5, DZIP3, E2F4, E2F8, EAF1, EBF2, EBP, ECE1, ECM1, EDC3, EDEM2, EEF2KMT, EFEMP1, EFEMP2, EGLN3, EGR1, EHMT2, EIF1AD, EIF2B1, EIF2B2, EIF3B, EIF3D, EIF3G, EIF4A3, EIF4EBP1, EIF5A, EIF6, ELF1, ELF4, ELF5, ELK1, ELK3, ELK4, ELN, ELOA, EMC7, EMD, EME2, EMP1, EMP2, EMP3, EN1, ENAH, ENKD1, ENOX1, ENOX2, ENY2, EPAS1, EPB41L3, EPG5, EPHA2, EPHB6, EPM2AIP1, EPYC, ERCC1, ERF, ERG, ERG28, ERGIC3, ERI2, ERMP1, ERRFI1, ESM1, ESR1, ESR2, ESRRA, ESRRG, ESX1, ETAA1, ETFDH, ETHE1, ETS1, ETV1, ETV2, ETV3, ETV4, ETV5, ETV6, EVI5L, EWSR1, EXOC5, EXOC6, EXOC7, EXOC8, EXOSC1, EXOSC4, EXOSC5, EXOSC7, EXOSC8, EXPH5, EYA2, EYA4, F11R, FAABTP, FAAP20, FAM107A, FAM110A, FAM110B, FAM161A, FAM168A, FAM168B, FAM180A, FAM204A, FAM217B, FAM219B, FAM220A, FAM222B, FAM241B, FAM3C, FAM53B, FAM53C, FANCL, FARS2, FASN, FASTK, FASTKD4, FAT1, FAXDC2, FBLIM1, FBLN1, FBLN2, FBXO17, FBXO28, FBXO44, FBXW5, FCER1G, FERMT2, FGF10, FGF11, FGF13, FGF2, FGF5, FHL1, FHL2, FHL3, FHL5, FIG4, FITM1, FKBP7, FLAD1, FLI1, FLNA, FLNC, FMN1, FMN2, FMNL3, FNDC3B, FNTB, FOS, FOSL1, FOSL2, FOXA1, FOXA2, FOXB1, FOXC1, FOXC2, FOXI1, FOXL1, FOXO1, FOXO3, FOXO4, FOXQ1, FRMD6, FRS3, FRZB, FSD2, FSIP2, FST, FTL, FURIN, FXR1, FXR2, FXYD6, FYN, FYRD1, GABARAPL1, GABARAPL2, GABPA, GABPB1, GABPB2, GADD45G, GADD45GIP1, GAS2L1, GATA2, GATA6, GATAD2A, GATAD2B, GCC1, GCLC, GDAP1, GDF6, GDPD3, GEM, GEMIN2, GFOD1, GFRA1, GGN, GIGYF1, GIMAP1, GIMAP5, GJA5, GJC1, GLIPR2, GLRX3, GLYCTK, GLYR1, GMCL1, GMEB2, GMNC, GMNN, GNG12, GNG7, GNL3L, GOLGA1, GOLGA2, GOLGA6L9, GOLGB1, GOLT1B, GOPC, GORAB, GORASP2, GPANK1, GPATCH2L, GPI, GPKOW, GPM6B, GPR153, GPR3, GPR85, GPRASP3, GPS2, GPSM1, GRAMD2B, GRAMD4, GRB2, GREB1L, GRIA1, GRIPAP1, GRN, GSDMD, GSG1, GSN, GSTZ1, GTF2A1, GTF2F2, GTF2IRD2B, GTPBP3, GUCD1, GYS1, H2BC21, H6PD, HACD2, HAS1, HAT1, HAUS1, HDAC4, HDAC5, HDAC7, HDHD3, HEPHL1, HERC3, HES6, HESX1, HEXIM2, HEY1, HGF, HGS, HIBADH, HIF1A, HIP1, HIVEP1, HLA-DPB1, HLX, HM13, HMBOX1, HMG20A, HMGA2, HMGB2, HMGB3, HMGXB4, HMOX2, HMX1, HMX2, HMX3, HNF1A, HNF1B, HNRNPC, HNRNPF, HNRNPH1, HNRNPK, HNRNPM, HOMER3, HOMEZ, HOOK2, HOOK3, HOXA10, HOXA11, HOXA6, HOXA9, HOXB3, HOXB6, HOXB9, HOXC10, HOXC11, HOXC12, HOXC13, HOXC5, HOXC6, HOXC8, HOXC9, HOXD12, HOXD13, HOXD3, HRC, HS3ST2, HS3ST3B1, HSBP1, HSD17B11, HSD3B7, HSF4, HSPB2, HSPB3, HSPB7, HSPB8, HSPG2, HTATIP2, HTR7, HTRA1, HYCC2, ICA1L, ICMT, ID1, ID3, IER2, IFNGR2, IFT38, IFT43, IGF2, IGF2BP2, IGFBP1, IGFBP3, IGFBP6, IGFBP7, IGFBPL1, IGFN1, IKZF2, IL13RA2, IL16, IL21R, IL3RA, IL6, ILF2, IMPACT, IMPDH2, INCA1, ING5, INHBA, INO80B, INO80E, INPP5K, INSC, INSIG2, INTS10, INTS11, IP6K3, IPO13, IQCE, IQGAP1, IRF1, IRF2BPL, IRGQ, IRS1, IRX4, IRX6, ISY1, ITGA10, ITGA3, ITGB3BP, ITGB4, ITGB5, ITPKB, JAGN1, JAM3, JOSD1, JPH1, JPH2, JRK, JSRP1, JUP, KANK2, KAT14, KAT5, KATNAL1, KATNBL1, KAZALD1, KAZN, KBTBD7, KCNH1, KCNJ15, KCNJ2, KCNJ6, KCNK17, KCNK2, KCTD1, KCTD13, KCTD20, KCTD4, KCTD6, KCTD7, KCTD8, KCTD9, KDM1A, KDM6A, KDM8, KEAP1, KHDC4, KIAA0513, KIAA0753, KIF16B, KIF1B, KIF2A, KIF5B, KIF9, KIFC3, KIRREL1, KLC4, KLF12, KLF14, KLF15, KLF16, KLF4, KLF7, KLHL12, KLHL2, KLHL21, KLHL26, KLHL30, KLHL31, KLHL38, KLHL40, KLHL41, KLHL42, KPNA3, KPNA5, KPRP, KRT1, KRT13, KRT31, KRT34, KRT9, KRTAP1-1, KRTAP1-5, KRTAP19-3, KRTAP2-3, KRTAP3-1, KRTAP3-2, KRTAP4-12, KRTAP4-2, KXD1, L3MBTL2, L3MBTL3, LAMA2, LAMB3, LAMTOR3, LAP3, LARP1B, LASP1, LAT, LBX1, LBX2, LCAT, LCE2A, LCE3D, LCE3E, LDB1, LDB2, LDHA, LDLRAP1, LDOC1, LEF1, LEMD3, LENG1, LENG8, LEP, LEPROT, LEPROTL1, LHX2, LHX8, LIMK1, LIN37, LIN54, LITAF, LMCD1, LMNA, LMNB2, LMO1, LMO2, LMO3, LMO4, LMOD2, LMOD3, LNX1, LONRF1, LONRF3, LOXL1, LOXL3, LPAR4, LPAR6, LPXN, LRIF1, LRIG3, LRP1, LRP1B, LRRC17, LRRC25, LSMEM2, LSP1, LUC7L2, LURAP1L, LYAR, LYST, LZTS1, LZTS2, MAB21L1, MACO1, MAD2L1BP, MAD2L2, MAF, MAFB, MAFG, MAFK, MAGED1, MAGOH, MAGOHB, MAK16, MAL, MALSU1, MAML2, MAN2B2, MAP1A, MAP1B, MAP1LC3A, MAP1LC3B, MAP1LC3C, MAP3K7CL, MAPK1, MAPK1IP1L, MAPK9, MAPKBP1, MAPRE1, MAPRE2, MAPRE3, MAST2, MAX, MB21D2, MBD3, MCC, MCFD2, MCRS1, MED18, MED20, MED25, MED27, MED4, MEF2B, MEF2C, MEF2D, MEGF10, MEI1, MEMO1, MEOX1, MEOX2, METAP1, METTL15, METTL21A, MFAP1, MFF, MGST2, MGST3, MICOS10, MID2, MIEN1, MIMS2, MLH1, MLIP, MLLT10, MLLT6, MLPH, MLX, MMADHC, MME, MMP14, MMP2, MMP3, MNT, MOAP1, MOB1B, MORF4L1, MORF4L2, MORN4, MOSMO, MOSPD3, MPG, MPLKIP, MPP1, MPRIP, MRFAP1L1, MRGPRX3, MRM1, MRPL11, MRPL23, MRPL38, MRPL45, MRPL9, MRPS18B, MRPS6, MS4A7, MSANTD4, MSC, MSN, MSRB3, MSTN, MSX2, MT1X, MT2A, MTCL2, MTHFD1L, MTIF3, MTM1, MTURN, MUSK, MVP, MYBPC2, MYBPH, MYC, MYEF2, MYF5, MYF6, MYG1, MYH1, MYH3, MYH7, MYH7B, MYL1, MYL11, MYL12A, MYL2, MYL4, MYL5, MYLIP, MYMK, MYO15B, MYO18B, MYO1B, MYOD1, MYOG, MYOM3, MYOZ3, MYPN, MZT1, NAA10, NAA50, NAA60, NAB2, NADSYN1, NAF1, NAGK, NAP1L5, NAPB, NAV1, NBL1, NCK2, NCKIPSD, NCOA5, NCS1, NDST4, NDUFA11, NDUFAB1, NDUFAF3, NDUFB2, NDUFB7, NEB, NECTIN2, NEDD4, NEGR1, NEIL2, NEK6, NEK7, NES, NEU1, NEUROD2, NFIA, NFIB, NFIX, NFU1, NFYB, NFYC, NGF, NGLY1, NHLH1, NIBAN1, NIBAN2, NID2, NIF3L1, NINJ1, NINJ2, NKAPD1, NKX1-2, NKX6-1, NKX6-3, NMB, NME1, NME4, NME7, NMI, NMNAT1, NMRK1, NMRK2, NNMT, NOAZFP, NODAL, NOP10, NOTUM, NOXA1, NPAS1, NPAS2, NPIPB5, NPR3, NPTX2, NQO2, NR1D2, NR1H2, NR1H3, NR2C1, NR2C2AP, NR2F1, NR2F6, NR3C1, NR4A3, NR5A1, NRCAM, NREP, NRF1, NRG1, NRIP1, NRM, NRP1, NSF, NSMCE1, NSMF, NT5C1A, NT5C2, NT5E, NTAN1, NTAQ1, NTM, NTN4, NTNG1, NUDT14, NUDT16L1, NUDT22, NUDT5, NUP54, NUP58, NUP62, NUTF2, NXF1, ODF2, ODF2L, OIP5, OLFM1, OLFML3, OMD, ONECUT1, ONECUT2, ONECUT3, OPTN, ORMDL1, ORMDL2, ORMDL3, OSBP2, OSBPL1A, OSBPL3, OSGIN1, OSR1, OSTF1, OTUD4, OXER1, P4HA2, PABPC5, PACRGL, PACSIN2, PACSIN3, PAFAH1B3, PAICS, PAK1IP1, PALLD, PALM2AKAP2, PALMD, PAM16, PAPOLB, PAPSS2, PAQR6, PARP3, PATZ1, PAX3, PBX2, PBX3, PCBD1, PCDH9, PCDHA6, PCDHB3, PCDHGC5, PCGF1, PCYT2, PDE4B, PDE4C, PDE4DIP, PDE9A, PDGFA, PDGFC, PDGFRA, PDLIM4, PDLIM7, PDP1, PDS5A, PEF1, PELI2, PELO, PENK, PEX11B, PEX16, PF4V1, PFDN5, PFDN6, PGAP2, PGAP6, PGF, PHC1, PHF1, PHF21A, PI4K2A, PIAS2, PIBF1, PICK1, PID1, PIGP, PIM2, PIN1, PINX1, PIP4K2B, PITPNM2, PITPNM3, PITX1, PITX2, PITX3, PKM, PLA2G15, PLAAT1, PLAAT3, PLAGL2, PLAU, PLCB4, PLCD1, PLCD4, PLEC, PLEKHA2, PLEKHA4, PLEKHA6, PLEKHB2, PLEKHF2, PLEKHH2, PLIN2, PLN, PLOD1, PLP2, PLPP6, PLPPR2, PLSCR3, PLXNB2, PM20D2, PMM2, PMP22, PMS2, PNKP, PNMA1, PNMT, PNPLA3, PNRC2, POC5, POGZ, POLD1, POLD4, POLR1A, POLR1C, POLR2E, POLR2G, POLR2L, POLR3GL, POM121, POMC, POMT1, POU1F1, POU2F1, POU2F2, POU2F3, POU3F1, POU3F2, POU3F3, POU3F4, POU4F1, POU5F1, PPARA, PPARG, PPARGC1A, PPFIBP2, PPIH, PPIL1, PPL, PPM1F, PPM1K, PPM1N, PPP1CA, PPP1CB, PPP1R13B, PPP1R16A, PPP1R18, PPP1R27, PPP1R37, PPP3CA, PPP3CC, PPP3R1, PRDM1, PRDM8, PRG4, PRICKLE2, PRIM1, PRIM2, PRIMPOL, PRKAA2, PRKAB2, PRKAG1, PRKAG3, PRKAR1B, PRKCH, PRKCI, PRKG1, PRKRA, PRLR, PRMT1, PRMT3, PRMT5, PROB1, PROP1, PRPF18, PRPF31, PRPF38A, PRPF40A, PRPS1, PRR13, PRRX1, PSG2, PSMA1, PSMA4, PSMB1, PSMB4, PSMB8, PSMC1, PSMC4, PSMC5, PSMC6, PSMD10, PSMD6, PSMD9, PSME2, PSME3, PSMF1, PSRC1, PTCD2, PTGDR, PTGER1, PTGER2, PTGFR, PTPN1, PTPN21, PTPN3, PTPN9, PTPRQ, PTRH1, PTS, PURB, PURG, PXN, QNG1, QRICH1, RAB10, RAB11B, RAB27B, RAB29, RAB2B, RAB3IL1, RAB6B, RABAC1, RABGEF1, RABIF, RAD23A, RAD52, RAD54L2, RAI2, RALY, RAP1GDS1, RAPSN, RARG, RASAL2, RBAK, RBCK1, RBFA, RBFOX1, RBIS, RBM10, RBM12, RBM20, RBM24, RBM41, RBM8A, RBMX, RBPJ, RBPMS, RBPMS2, RCAN2, RCHY1, RCN1, RCOR3, RECK, REEP2, REEP4, REEP6, RELA, RERG, REST, RFC2, RFC5, RFT1, RFX2, RFX3, RGL2, RHBDD1, RHBDD2, RHOBTB3, RHOJ, RHOT2, RHOXF2, RIC8A, RINT1, RIOX2, RMDN2, RNASEH2B, RND3, RNF10, RNF111, RNF144B, RNF19B, RNF2, RNF208, RNF214, RNF25, RNF38, RNF4, RNF41, RNF5, RNF8, RNH1, RNPS1, ROBO1, ROM1, ROS1, RP1, RPIA, RPL15, RPL22, RPL22L1, RPL23, RPL41, RPL9, RPP25, RPP40, RPRD1B, RPS25, RPS4Y1, RPS6KA2, RPS6KC1, RRAS, RRP7A, RRP8, RTL8C, RTN2, RTN3, RTN4, RTN4IP1, RTP2, RUBCN, RUNX1T1, RUSC1, RUSF1, RUVBL2, RWDD2B, RXRA, RXRB, RXRG, RYR1, S100A16, S100A4, SAA2, SAAL1, SACM1L, SAE1, SAMD11, SAMD4A, SAR1A, SARDH, SAT1, SATB1, SAXO4, SBK3, SCAF1, SCAI, SCAND1, SCARF1, SCD, SCML1, SCN3B, SCN5A, SCNM1, SCRN2, SCX, SDC3, SDCBP, SDCBP2, SEC14L4, SEC22A, SEC22B, SEC61G, SECTM1, SEMA3A, SEMA4C, SEMA7A, SERF2, SERGEF, SERINC2, SERP1, SERPINA1, SERPINE1, SERPINF1, SERTAD1, SERTAD2, SESTD1, SF3A2, SF3B4, SFMBT1, SFMBT2, SFT2D2, SFXN3, SFXN5, SGCB, SGF29, SGIP1, SGK3, SGMS2, SGTA, SGTB, SH2B2, SH2D1B, SH3GLB1, SH3GLB2, SH3KBP1, SH3PXD2A, SH3RF1, SH3RF2, SH3RF3, SHC1, SHD, SHFL, SHISA9, SHMT1, SIAH1, SIDT2, SIGLEC15, SIM1, SIN3A, SIRAL2, SIRPA, SIVA1, SIX1, SIX2, SKP1, SLAIN1, SLC12A4, SLC12A7, SLC16A5, SLC22A23, SLC25A17, SLC25A38, SLC25A52, SLC29A2, SLC2A3, SLC31A2, SLC35A1, SLC35A2, SLC35A4, SLC35B1, SLC35B2, SLC35B4, SLC35D3, SLC35H1, SLC38A1, SLC38A10, SLC38A4, SLC39A9, SLC43A1, SLC44A2, SLC60A2, SLC61A1, SLC71A2, SLC7A1, SLC7A7, SLC9A8, SMAD2, SMAD4, SMAD9, SMAP2, SMARCA2, SMARCD1, SMARCD3, SMARCE1, SMC1B, SMCO3, SMCO4, SMG6, SMG9, SMIM3, SMPX, SMUG1, SMURF2, SMYD1, SNAI1, SNAI2, SNAP29, SNAP47, SNAPC5, SNAPIN, SNF8, SNIP1, SNRNP25, SNRPA, SNRPB, SNRPB2, SNRPC, SNRPF, SNW1, SNX17, SNX18, SNX24, SNX4, SNX8, SOCS7, SORBS2, SORBS3, SORT1, SOX10, SOX13, SOX2, SP2, SP3, SPAG16, SPART, SPATA2, SPATC1L, SPATS2L, SPEG, SPG21, SPIB, SPOCK1, SPON2, SPOPL, SPRED1, SPRY1, SPRY2, SPRY4, SPSB2, SPTY2D1, SQSTM1, SRCAP, SREBF1, SREBF2, SREK1IP1, SRI, SRP14, SRP9, SRPK3, SRPX, SRPX2, SRSF11, SRSF3, SSH1, SSNA1, ST6GALNAC4, ST8SIA2, STAC3, STARD13, STARD6, STAT2, STAT6, STC1, STK11IP, STK16, STK3, STN1, STOM, STOML2, STX16, STX1A, STX2, STX3, STX4, STX5, STX6, STX7, STX8, SUFU, SULF1, SULT1B1, SUMO1, SUOX, SURF6, SUV39H2, SVIL, SYNE1, SYNE2, SYNGR1, SYNJ2BP, SYNPO2L, SYS1, SYT1, SYT11, SYTL2, TAB3, TAC1, TACO1, TAF1B, TAGLN, TAGLN2, TAPBPL, TARS3, TAS1R1, TASOR2, TAX1BP1, TBC1D1, TBC1D15, TBC1D22B, TBC1D23, TBCEL, TBX3, TBXT, TCAF1, TCEA2, TCEANC, TCF12, TCF4, TCF7, TCF7L2, TCHP, TCP11L1, TEAD2, TEAD4, TECR, TENT5A, TENT5B, TEPSIN, TEX264, TFAP2A, TFAP2B, TFAP2C, TFCP2L1, TFDP1, TFDP2, TFE3, TFEC, TFG, TFIP11, TFRC, TGFBI, TGIF1, THAP1, THAP4, THAP6, THAP7, THG1L, THOC1, THRA, TIMM23, TIMM8A, TIMMDC1, TINAGL1, TIPARP, TIPE1, TJAP1, TLCD4, TLE3, TLE4, TLE5, TLK2, TLL1, TLR4, TM4SF18, TMA16, TMBIM6, TMEFF2, TMEM102, TMEM106C, TMEM109, TMEM11, TMEM120B, TMEM143, TMEM147, TMEM14A, TMEM14B, TMEM14C, TMEM167B, TMEM182, TMEM187, TMEM203, TMEM208, TMEM218, TMEM222, TMEM233, TMEM237, TMEM243, TMEM254, TMEM266, TMEM267, TMEM41A, TMEM42, TMEM50B, TMEM51, TMEM54, TMEM59L, TMEM80, TMEM86A, TMEM86B, TMEM97, TMSB4X, TMX2, TNFAIP1, TNFAIP2, TNFAIP3, TNFRSF10D, TNIP1, TNNC1, TNNC2, TNNI1, TNNI2, TNNT1, TNNT2, TNNT3, TNPO2, TNPO3, TNS1, TNS2, TOLLIP, TP53BP1, TP53BP2, TP53RK, TPD52L1, TPD52L2, TPM3, TPM4, TPRN, TRAF1, TRAF2, TRAF3, TRAF3IP2, TRAF6, TRAM2, TRAPPC12, TRAPPC2L, TRAPPC6A, TRH, TRIB2, TRIM21, TRIM23, TRIM27, TRIM3, TRIM32, TRIM35, TRIM38, TRIM39, TRIM41, TRIM45, TRIM54, TRIM55, TRIM68, TRIM69, TRIM72, TRIM8, TRIOBP, TRIP10, TRIP6, TRMT112, TRMT2A, TRPC6, TRPM3, TRPS1, TRPT1, TSC1, TSC22D3, TSEN15, TSEN54, TSG101, TSHZ3, TSLP, TSN, TSNAX, TSPAN31, TSPAN4, TSPAN7, TSPO, TSPYL2, TSR2, TSSK3, TSTD2, TTC19, TTC23, TTC5, TTC9C, TTF2, TTN, TTPAL, TUBA3C, TULP3, TWIST1, TXLNA, TXLNB, TXN2, TXNL4B, UAP1, UBA2, UBAP2, UBE2D1, UBE2D2, UBE2D4, UBE2F, UBE2I, UBE2K, UBE2L6, UBE2R2, UBE2V1, UBE2Z, UBIAD1, UBL3, UBL5, UBL7, UBP1, UBQLN1, UBQLN2, UBR3, UBXN11, UBXN2B, UBXN7, UBXN8, UCN2, UFSP1, UGP2, UHMK1, UNC45A, UNC45B, UNC50, UNC93B1, UNKL, USF1, USHBP1, USP14, USP2, USP20, USP21, USP22, USP32, USP49, USP5, USP54, USP9X, UTP14A, UTP14C, UTP23, UTP25, UTS2B, VAC14, VAMP1, VAMP4, VAMP5, VASN, VBP1, VCAN, VCP, VDR, VEGFC, VEZF1, VEZT, VGLL2, VGLL3, VGLL4, VIT, VKORC1, VMAC, VMP1, VPS25, VPS26C, VPS33B, VPS37B, VPS37C, VPS52, VPS9D1, VTA1, VWA5A, VXN, WAC, WASHC1, WASHC3, WASL, WBP2, WBP4, WDR25, WDR37, WDR5, WDR75, WHR1, WIF1, WIPF2, WNK4, WNT5A, WNT9A, WRN, WTAP, WWP1, WWP2, WWTR1, XAF1, XIRP1, XPA, YES1, YIF1A, YIPF6, YJU2, YOD1, YPEL3, YTHDF1, YWHAZ, ZBED1, ZBED8, ZBTB16, ZBTB2, ZBTB20, ZBTB24, ZBTB26, ZBTB34, ZBTB35, ZBTB42, ZBTB43, ZBTB49, ZBTB5, ZBTB7A, ZBTB7B, ZBTB8A, ZC2HC1C, ZC3H10, ZCCHC10, ZCCHC14, ZCCHC17, ZCCHC7, ZDHHC24, ZFHX3, ZFHX4, ZFP1, ZFP90, ZFPL1, ZIC1, ZIC2, ZKSCAN4, ZMAT1, ZMAT2, ZMAT5, ZMYM5, ZMYM6, ZMYND12, ZMYND19, ZMYND8, ZNF148, ZNF17, ZNF185, ZNF202, ZNF213, ZNF23, ZNF24, ZNF250, ZNF276, ZNF281, ZNF34, ZNF343, ZNF346, ZNF367, ZNF410, ZNF414, ZNF417, ZNF426, ZNF438, ZNF446, ZNF451, ZNF512B, ZNF552, ZNF574, ZNF576, ZNF581, ZNF587, ZNF641, ZNF652, ZNF655, ZNF664, ZNF668, ZNF688, ZNF704, ZNF740, ZNF746, ZNF76, ZNF772, ZNF774, ZNF92, ZRANB1, ZRSR2, ZSCAN21, ZSCAN9

Column: 42003_2026_9595_MOESM3_ESM.xlsx-Table_S14-Unnamed_1
Genes (770): ABCC4, ABHD2, ABI3BP, ABLIM3, ABR, ACAN, ACTA1, ADAMTS1, ADAMTS14, ADAMTS5, ADAMTSL1, ADD3, AFP, AGMO, AHNAK, AHNAK2, AJUBA, ALCAM, ALDH3A1, ALOX15B, ALPL, ALX1, AMTN, ANGPTL4, ANK1, ANKRD1, ANKRD2, ANKRD28, ANKRD35, ANKRD39, ANP32B, ANTXR1, ANXA6, AOPEP, AP1S2, AP2M1, APC, APPL2, AQP9, ARF6, ARHGAP12, ARHGAP22, ARHGAP23, ARHGAP24, ARHGAP29, ARHGAP6, ARHGEF28, ARID5B, ARL6IP5, ARMC12, ASAP1, ASB5, ASPN, ATOH8, ATOSB, ATP2B1, ATP2B4, ATP5F1D, ATP6V1A, ATP6V1B2, ATXN7L3, BACC1, BAG3, BCAR3, BCL9L, BCOR, BDKRB1, BIRC2, BLCAP, BNC2, BRINP1, BRPF1, C12orf56, C12orf75, C14orf119, C14orf39, C1GALT1, C2CD2, C2CD4A, C4orf46, C8orf34, CA12, CACNA1A, CACNA1S, CACNG1, CALCR, CALD1, CALM2, CAPG, CAPN2, CAPS2, CARHSP1, CASP7, CASQ2, CATSPERD, CAV1, CAV3, CAVIN1, CAVIN4, CBARP, CCBE1, CCDC102B, CCDC112, CCDC80, CCDC89, CCKAR, CCN1, CCND3, CD248, CD36, CD82, CDC37, CDC42EP1, CDC42EP3, CDC42EP4, CDC6, CDCA3, CDH10, CDH13, CDH15, CDH18, CDH24, CDH4, CDK17, CDK5RAP2, CDK6, CDON, CDV3, CDYL2, CELF2, CEMIP2, CENPT, CEP170, CEP85L, CGB5, CHD9, CHODL, CHPF2, CHRNA1, CHRND, CHRNG, CHST4, CIDEC, CIRBP, CKM, CLBA1, CLCF1, CLDN11, CLDN12, CLIC1, CLVS2, CMKLR1, CNRIP1, COL10A1, COL11A1, COL16A1, COL21A1, COL25A1, COL5A2, COL6A3, COL8A1, COQ5, CORIN, COX6A2, CPED1, CPT1B, CRIM1, CRYBA2, CRYGS, CSF1, CSF2, CSF3, CSGALNACT2, CSN1S1, CTHRC1, CXCL1, CXCL6, CXCL8, CXXC5, CYP19A1, CYSRT1, DACH2, DCBLD1, DCBLD2, DCN, DCTN4, DCUN1D3, DDAH1, DDAH2, DES, DGLUCY, DIAPH2, DIXDC1, DKK1, DLG1, DLL4, DLX3, DMRTA1, DNAJB11, DNAJB5, DNAJC22, DOCK10, DOK1, DOK7, DPYSL2, DSP, DTNA, DUSP1, DUSP10, DUSP5, DYNLT5, EBF2, ECE1, EDEM2, EIF2B2, EIF5A, ELF1, ELK3, ELN, EMP2, EMX2, EN1, ENAH, EPAS1, EPB41L3, EPG5, EPHA2, EPYC, ERCC1, ERI2, ERRFI1, ESM1, ESR1, ESR2, ETAA1, ETFDH, ETS1, EXOC6, EXPH5, EYA4, FAM180A, FAT1, FBLIM1, FBLN2, FERMT2, FGF10, FGF13, FGF2, FGF5, FHL1, FHL2, FITM1, FLNC, FMN1, FMN2, FMNL3, FOXC2, FOXL1, FOXO3, FOXQ1, FRMD6, FRZB, FSIP2, FURIN, GADD45G, GAS2L1, GATAD2A, GCLC, GDF6, GDPD3, GFRA1, GGN, GLIPR2, GMNC, GOLGB1, GORASP2, GPI, GPM6B, GPR153, GPR3, GPR85, GPSM1, GREB1L, GRIA1, GSG1, GSN, H6PD, HACD3, HAS1, HEPHL1, HERC3, HGF, HIF1A, HM13, HMGA2, HOXA10, HOXA11, HOXA9, HOXC10, HOXC11, HOXC12, HOXC13, HOXC5, HOXC6, HOXC8, HOXC9, HRC, HRCT1, HS3ST2, HS3ST3B1, HSPB2, HSPB3, HSPB7, HSPB8, HSPG2, HTR7, HTRA1, ICMT, ID1, IER2, IGF2, IGF2BP2, IGFBP1, IGFBP3, IGFBP7, IGFBPL1, IGFN1, IKZF2, IL13RA2, IL21R, IL6, INHBA, INPP5K, INSC, IP6K3, IRF1, IRF2BPL, IRS1, IRX4, ITGA10, ITGA3, ITGB5, JPH2, JSRP1, KAZALD1, KAZN, KCNH1, KCNJ15, KCNJ6, KCNK17, KCNK2, KCTD20, KCTD4, KCTD8, KIAA0513, KIF1B, KIRREL1, KLF12, KLHL21, KLHL30, KLHL31, KLHL40, KLHL41, KPRP, KRT34, KRT9, KRTAP1-1, KRTAP1-5, KRTAP2-3, KRTAP3-1, KRTAP3-2, KRTAP4-12, KRTAP4-2, LAMA2, LAMB3, LASP1, LCAT, LCE2A, LCE3D, LCE3E, LDHA, LEP, LIMK1, LMCD1, LMO3, LMOD2, LMOD3, LNX1, LOXL1, LOXL3, LPAR4, LPXN, LRIG3, LRP1, LRP1B, LRRC17, LSP1, LYST, MAB21L1, MAF, MAML2, MAP1A, MAP1B, MAP1LC3A, MAP3K20, MAP3K7CL, MARF1, MAST2, MCFD2, MED18, MED27, MEF2C, MEF2D, MEGF10, MEI1, MEOX2, MICAL2, MIDEAS, MLIP, MLPH, MME, MMP14, MMP2, MMP3, MNT, MOB1B, MOSMO, MPG, MPRIP, MRGPRX3, MRPL23, MSC, MSTN, MSX2, MT2A, MTHFD1L, MTM1, MUSK, MYBPC2, MYBPH, MYF5, MYF6, MYH1, MYH3, MYH7, MYL1, MYL11, MYL12A, MYL2, MYL4, MYL5, MYMK, MYO18B, MYO1B, MYOD1, MYOG, MYPN, NAV1, NDST4, NEB, NEDD4, NEGR1, NEK6, NEK7, NES, NFIA, NFIX, NGF, NIBAN2, NKX6-1, NMRK2, NNMT, NODAL, NOTUM, NPAS1, NPAS2, NPR3, NPTX2, NR2F1, NR5A1, NRCAM, NREP, NRG1, NRP1, NSMCE1, NT5C2, NT5E, NTM, NTNG1, NXNL2, OLFML3, OMD, OPTN, OSR1, OTUD4, OXER1, P4HA2, PABPC5, PALLD, PALM2AKAP2, PALMD, PAPOLB, PAPSS2, PAX3, PCDH9, PCDHA6, PCDHB3, PCDHGC5, PCGF1, PDE4B, PDGFA, PDGFC, PDGFRA, PDLIM4, PENK, PEX11B, PF4V1, PGF, PI4K2A, PID1, PIM2, PITPNM2, PITPNM3, PITX2, PITX3, PKM, PLA2G15, PLAAT3, PLAU, PLCD1, PLEC, PLEKHA4, PLEKHA6, PLIN2, PLOD1, PLPP3, PLXNB2, PNPLA3, POLD4, POU4F1, PPM1N, PPP1R27, PPP3CC, PRDM1, PRDM8, PRG4, PRICKLE2, PRIM2, PRKAG3, PRKCH, PRKG1, PRLR, PROB1, PRRX1, PSG2, PSMC4, PSRC1, PTCD2, PTGDR, PTGER1, PTGER2, PTGFR, PTPN1, PTPRQ, PURG, PXN, RAB10, RAB27B, RAPSN, RARA, RARG, RBFOX1, RBM24, RBM8A, RBPJ, RCAN2, RDH5, RECK, RERG, RND3, RNF10, RNH1, ROBO1, ROM1, ROS1, RP1, RPL22, RPS6KA2, RRAS, RSRP1, RTN2, RTN4, RUNX1, RYR1, S100A16, S100A3, S100A4, SAA2, SAMD11, SAR1A, SARDH, SCN5A, SDC3, SDCBP2, SEC14L4, SECTM1, SEMA3A, SEMA4C, SEMA7A, SERINC2, SERPINA1, SERPINB7, SERPINF1, SERTAD1, SFXN3, SGIP1, SGK3, SGMS2, SH3GLB1, SH3PXD2A, SH3RF3, SHC1, SHD, SHISA9, SIDT2, SIGLEC15, SIM1, SIRPA, SIX2, SLC12A4, SLC25A38, SLC25A52, SLC2A11, SLC31A2, SLC35A2, SLC35D3, SLC38A10, SLC38A4, SLC44A2, SLC7A7, SMAD2, SMAD9, SMARCA2, SMARCD3, SMC1B, SMCO3, SMIM3, SMPX, SMYD1, SNAI2, SORT1, SPATA2, SPATS2L, SPOCK1, SPON2, SPRY4, SRI, SRP14, SRPK3, SRPX, SRPX2, SSH1, ST6GALNAC4, ST8SIA2, STAC3, STARD13, STARD6, STAT2, STAT6, STC1, STOML2, SULF1, SULT1B1, SVIL, SYNE1, SYNPO2L, SYT1, SYT11, SYTL2, TAC1, TAGLN2, TAS1R1, TBCEL, TBXT, TCF4, TEAD3, TGFBI, TIPARP, TLE3, TLE4, TLL1, TLR4, TMCC1, TMEFF2, TMEM120B, TMEM233, TMEM267, TMEM59L, TNFAIP2, TNFAIP3, TNIP1, TNNC1, TNNC2, TNNI1, TNNI2, TNNT1, TNNT2, TNNT3, TNS1, TNS2, TP53BP1, TPD52L1, TPM4, TRAF3IP2, TRAM2, TRAPPC10, TRH, TRIB2, TRIM54, TRIM55, TRIM72, TRIM8, TRIOBP, TRPC6, TRPM3, TRPS1, TSLP, TSPAN31, TTN, TTPAL, TUBA3C, TWIST1, UAP1, UBE2F, UBR3, UCN2, UGP2, UHMK1, UNC45B, USP14, USP5, USP9X, UTS2B, VAMP5, VCAN, VDR, VEGFC, VEZF1, VGLL2, VGLL3, VIT, WASL, WBP4, WDR75, WIF1, WNK4, WNT5A, WRN, WSB1, XIRP1, ZBTB20, ZBTB7A, ZBTB7B, ZFHX4, ZIC1, ZMYND8, ZNF367, ZNF668, ZNF746, ZPR1
